Paper: PMC11738787 (part 2 of 3)
Gene lists read by software from the paper's tables and supplementary files (Rummagene). Names were converted to human gene symbols, whatever the organism studied; row order is not kept.

Column: mmc7.xlsx-Marker_gene_list-Unnamed_1
Genes (2218): AAMDC, ABCA1, ABCB1, ABHD14B, ABHD15, ABI2, ABI3, ABLIM1, ABRAXAS1, ACAA1, ACAP1, ACAT2, ACER3, ACOT13, ACP5, ACSL3, ACSL5, ACSM3, ACSS1, ACTB, ACTG1, ACTN1, ACTN4, ACTR3, ACY3, ADA, ADAM15, ADAM19, ADAM28, ADAM8, ADAP2, ADCY6, ADD1, ADGRE2, ADGRE5, ADGRG5, ADGRG6, ADI1, ADISSP, ADNP, AEBP1, AFF1, AFF3, AFTPH, AGO2, AGPAT1, AGTRAP, AHCY, AHDC1, AHI1, AHNAK, AHR, AIF1, AIG1, AIM2, AJAP1, AKAP9, AKR1A1, AKR1C3, AKR7A2, AKT3, ALDH1A1, ALDH2, ALG2, ALOX5, ALOX5AP, AMD1, AMIGO2, ANAPC11, ANAPC16, ANGPT1, ANKRD11, ANKRD12, ANKRD26, ANKRD28, ANKRD49, ANKS3, ANP32B, ANPEP, ANTXR2, ANXA1, ANXA2, ANXA5, ANXA6, AOAH, AP1S2, AP2S1, AP3M2, AP3S1, APBB1IP, APEX1, APLP2, APOBR, APOL2, APOL3, APP, APPL1, AR, ARAP2, ARF1, ARF4, ARF5, ARFGAP2, ARFGAP3, ARGLU1, ARHGAP17, ARHGAP18, ARHGAP22, ARHGAP25, ARHGAP26, ARHGAP27, ARHGAP30, ARHGAP9, ARHGDIB, ARHGEF17, ARID1B, ARID3A, ARID4A, ARID4B, ARID5B, ARL2, ARL2BP, ARL4C, ARL6IP1, ARL6IP5, ARL6IP6, ARLN, ARMCX3, ARMH1, ARPC1B, ARPC2, ARPC3, ARPC5, ARRB2, ARRDC2, ASAP1, ASB2, ASH1L, ASIP, ASPH, ASXL1, ATF5, ATF7IP2, ATG101, ATG3, ATOSA, ATP13A2, ATP1A1, ATP1B1, ATP2A3, ATP2B1, ATP2B4, ATP2C1, ATP5F1E, ATP5MF, ATP6V0A2, ATP6V0D1, ATP6V0E1, ATP6V0E2, ATP6V1G1, ATP8B4, ATRX, ATXN7L3B, AUTS2, AVP, AXL, B2M, B3GNT2, B4GALT1, BAALC, BACH1, BAG1, BAIAP2, BASP1, BATF3, BAZ2B, BBLN, BCAP29, BCAP31, BCAS4, BCAT1, BCL11A, BCL6, BCL7A, BDH2, BDP1, BEND5, BEX2, BEX3, BEX4, BICD1, BID, BIN1, BIN2, BIVM, BLNK, BLOC1S1, BLVRB, BMI1, BMP2, BOD1L1, BPTF, BRAF, BRD1, BRD7, BRI3, BRWD1, BSDC1, BST2, BTF3, BTF3L4, BTG1, BTG2, BTLA, BUD23, BZW2, C11orf58, C12orf57, C12orf75, C19orf38, C1QTNF4, C1orf162, C1orf21, C1orf54, CA2, CABIN1, CACNA2D3, CADM1, CALCRL, CALHM2, CALM1, CALM2, CALR, CAMK1, CAMK2D, CAMLG, CANX, CAP1, CAPN15, CAPN2, CAPNS1, CARD11, CARD16, CARD19, CARD8, CARF, CARHSP1, CASP1, CASP3, CASP4, CASP6, CAST, CAT, CAVIN1, CAVIN2, CBFA2T3, CBL, CBX3, CBX4, CBX5, CBX6, CCDC126, CCDC14, CCDC186, CCDC50, CCDC57, CCDC69, CCDC88A, CCL5, CCNB1IP1, CCND1, CCND2, CCND3, CCNI, CCNL2, CCR2, CCR7, CCR9, CCS, CCSER1, CCT2, CCT4, CD109, CD163, CD164, CD1C, CD1D, CD1E, CD2, CD22, CD226, CD2AP, CD300E, CD300LB, CD302, CD320, CD33, CD34, CD38, CD4, CD40, CD44, CD47, CD48, CD52, CD53, CD59, CD63, CD69, CD7, CD74, CD79A, CD81, CD82, CD84, CD86, CD93, CD99, CDC40, CDC42, CDC42BPA, CDC42SE1, CDCA7L, CDH1, CDH23, CDK13, CDK19, CDK2AP1, CDK2AP2, CDK4, CDK6, CDKN1A, CDKN1C, CDKN2D, CDYL, CEBPA, CEBPB, CEBPD, CELF2, CENPC, CENPU, CEP135, CEP295, CEP57, CERS6, CETN2, CFAP119, CFAP36, CFAP97, CFL1, CFLAR, CGAS, CHAF1A, CHCHD10, CHCHD2, CHD1, CHD2, CHD4, CHD8, CHD9, CHLSN, CHML, CHMP5, CHRM3, CHST12, CHURC1, CIAO2A, CIAO2B, CIB1, CIB2, CIITA, CIRBP, CIRSR, CITED2, CKLF, CKS1B, CKS2, CLCN5, CLEC10A, CLEC11A, CLEC12A, CLEC2B, CLEC2D, CLEC4C, CLEC7A, CLEC9A, CLIC2, CLIC3, CLINT1, CLN8, CLNK, CLSTN3, CLTB, CLTC, CLU, CMBL, CMKLR1, CMTR2, CNN2, CNOT10, CNP, CNPY3, CNRIP1, CNTNAP2, CNTRL, COBLL1, COG6, COL26A1, COMMD3, COMMD6, COMMD7, COPE, COPRS, COPS4, COPZ1, CORO1A, CORO1C, COTL1, COX17, COX7A2, COX7C, CPA3, CPNE3, CPPED1, CPVL, CPXM1, CRBN, CREB1, CREB3L2, CREB5, CREBBP, CREBZF, CREG1, CRHBP, CRIM1, CRIP1, CRLF3, CRTAP, CRYBG1, CRYBG3, CRYGD, CRYM, CSF1R, CSF2RA, CSF2RB, CSF3R, CSK, CSNK1E, CSNK2A1, CSRP1, CST3, CST7, CSTA, CSTB, CTCF, CTDSPL, CTNNBL1, CTR9, CTSB, CTSC, CTSD, CTSF, CTSH, CTSS, CTSW, CTSZ, CTTNBP2NL, CUEDC1, CUL5, CUTA, CUTC, CUX1, CUX2, CX3CR1, CXCL16, CXCR3, CXCR4, CXXC5, CYB561A3, CYB5R3, CYBA, CYBB, CYFIP2, CYP46A1, CYRIB, CYSLTR1, CYTH4, CYTL1, CYYR1, DAAM1, DAB2, DACH1, DAD1, DAPK1, DAPK2, DAPP1, DBN1, DBNL, DCAF10, DCK, DCPS, DDAH2, DDB1, DDHD1, DDHD2, DDIT4, DDX1, DDX17, DDX24, DDX3X, DDX5, DDX6, DDX60L, DEDD2, DENND11, DENND1B, DENND6B, DEPTOR, DERL3, DHRS7, DHTKD1, DIPK1B, DLG1, DMAP1, DMTF1, DNAJA1, DNAJB6, DNAJB9, DNAJC1, DNAJC15, DNAJC3, DNAJC7, DNAJC9, DNASE1, DNASE1L3, DNASE2, DNM2, DNTT, DOCK1, DOK2, DOK5, DPM3, DPP7, DPPA4, DPYD, DPYSL2, DRAP1, DRD4, DSE, DSN1, DST, DSTN, DUSP1, DUSP14, DUSP2, DUSP23, DUSP5, DUT, DYNC1I2, DYNC2I1, DYNLT5, DYRK2, DZIP3, EAPP, EBPL, ECI2, EEF1A1, EEF1B2, EEF2, EFHC1, EFHD2, EGFL7, EGLN3, EGR1, EHBP1L1, EHD4, EIF1AY, EIF2S3, EIF3E, EIF3I, EIF3K, EIF4A2, EIF4A3, EIF4E, EIF4E2, EIF4G2, EIF5B, ELF1, ELF2, ELK3, ELMO1, EMB, EMC7, EMID1, EMILIN2, EML4, EMP3, ENDOV, ENHO, ENO1, ENPP1, ENTPD1, ENTPD4, ENTPD7, EPC1, EPC2, EPHA2, EPHB1, EPHB6, EPM2AIP1, ERBIN, ERCC1, EREG, ERG, ERGIC1, ERGIC2, ERLEC1, ERLN, ERMP1, ERN1, ERO1B, ERP29, ERV3-1, ESD, ESYT2, ETHE1, ETS1, ETS2, ETV6, EVA1B, EVI2A, EVI2B, EVL, EXOSC8, EXTL2, EZR, F13A1, F2R, FAABTP, FAM107B, FAM117A, FAM162A, FAM193A, FAM217B, FAM43A, FAM8A1, FBP1, FBXL3, FBXO22, FBXO7, FBXW9, FCER1A, FCER1G, FCGR2A, FCGR2B, FCGRT, FCHSD2, FCMR, FCN1, FDFT1, FDPS, FERMT3, FEZ2, FGD4, FGFR1OP2, FGL2, FGR, FHL1, FIP1L1, FIS1, FKBP1A, FKBP1B, FKBP2, FKBP4, FKBP5, FLNA, FLNB, FLT3, FMNL1, FMNL3, FNBP1, FNIP2, FOS, FOSB, FOXP1, FPR1, FRA10AC1, FRMD4B, FRYL, FSAF1, FSCN1, FTL, FUCA1, FUS, FUT7, FXR1, FXYD5, FYB1, FYN, FYTTD1, FZD3, GADD45B, GALNT3, GAPDH, GAPT, GAS6, GAS7, GATA1, GATA2, GBP1, GBP4, GCA, GCC2, GCLC, GCSAM, GDF11, GDI2, GFI1B, GGA2, GGNBP2, GGTA1, GIMAP2, GIMAP4, GIMAP6, GIMAP7, GLCCI1, GLIPR2, GLO1, GLRX, GLUL, GMFG, GMPR, GNA15, GNAI1, GNAI2, GNAQ, GNAS, GNB1, GNB2, GNG11, GNG5, GNG7, GNL2, GNL3, GNLY, GNPTAB, GPAA1, GPAT3, GPATCH11, GPATCH2L, GPBP1, GPM6B, GPR160, GPR183, GPRIN3, GPSM2, GPSM3, GPX1, GPX7, GRAMD1B, GRHPR, GRINA, GRN, GSE1, GSPT1, GSPT2, GSTA4, GSTM2, GSTP1, GTF2I, GTF2IRD2, GUCY1A1, GUCY1B1, GUK1, GYPC, GZMB, H1-0, H1-10, H1-3, H2AC25, H2AC6, H2AZ1, H2AZ2, H3-3B, H4C3, HACD1, HACD2, HACD4, HADH, HAGH, HAT1, HBB, HBD, HBP1, HCK, HCLS1, HCST, HDAC7, HDC, HDGFL3, HELZ, HEMGN, HEMK1, HENMT1, HERC1, HERPUD1, HEXB, HIGD1A, HIGD2A, HINT1, HIVEP3, HLA-A, HLA-B, HLA-C, HLA-DMA, HLA-DMB, HLA-DOB, HLA-DPA1, HLA-DPB1, HLA-DQA1, HLA-DQA2, HLA-DQB1, HLA-DRA, HLA-DRB1, HLA-DRB5, HLA-F, HLTF, HLX, HM13, HMG20B, HMGA1, HMGB1, HMGB2, HMGB3, HMGCS1, HMGN2, HNMT, HNRNPA0, HNRNPA1, HNRNPH1, HNRNPR, HNRNPU, HOPX, HOXA10, HOXA3, HOXA5, HOXA6, HOXA7, HOXA9, HP1BP3, HPCAL1, HPGD, HPGDS, HPS4, HS3ST1, HS3ST3B1, HSD17B11, HSDL2, HSH2D, HSP90AA1, HSP90AB1, HSP90B1, HSPA1A, HSPA5, HSPB1, HSPD1, HTR1F, HVCN1, HYOU1, IAH1, ICA1, ICAM3, ICE2, ID2, IDH2, IDH3A, IDO1, IDS, IER2, IER5, IFFO2, IFI30, IFI44L, IFI6, IFITM2, IFITM3, IFNAR1, IFNAR2, IFT20, IFT57, IGF1R, IGF2BP2, IGF2R, IGFBP3, IGFBP7, IGFLR1, IGLL1, IGSF10, IGSF6, IKZF1, IKZF2, IL10RA, IL13RA1, IL17RA, IL18R1, IL1B, IL32, IL3RA, IL6R, IL7R, ILF2, IMPDH1, IMPDH2, ING4, INKA1, INO80D, INPP4A, INTS6, IP6K2, IQGAP1, IQGAP2, IQSEC1, IRF1, IRF2BP2, IRF2BPL, IRF4, IRF7, IRF8, ISCU, ISG15, ISYNA1, ITCH, ITGA4, ITGAL, ITGAX, ITGB2, ITM2A, ITM2B, ITM2C, ITPR1, ITPR2, IVD, JAK1, JAK3, JAML, JCHAIN, JPT1, JTB, JUNB, JUP, KANSL1, KAT6B, KATNA1, KCNC3, KCNK10, KCNK17, KCNK6, KCTD12, KCTD5, KCTD9, KDELR2, KDM1A, KDM1B, KDM5B, KIF16B, KIF20B, KIF5B, KIF9, KIFAP3, KIRREL3, KIT, KLF1, KLF10, KLF2, KLF3, KLF4, KLF6, KLHDC2, KLHL24, KMT2A, KMT2B, KMT2E, KMT5B, KPNA4, KPNB1, KPTN, KRR1, KRT10, KRT18, KRT5, KTN1, LACC1, LACTB, LAIR1, LAMP1, LAMP5, LAMTOR2, LAMTOR4, LAMTOR5, LAPTM4B, LAPTM5, LAT2, LCP1, LCP2, LDAF1, LDHB, LEMD3, LEPROT, LETMD1, LFNG, LGALS1, LGALS2, LGALS3, LGALS9, LGMN, LHFPL2, LILRA1, LILRA2, LILRA4, LILRB1, LILRB3, LILRB4, LIMA1, LIMD1, LIMD2, LIMS1, LMAN1, LMNA, LMO2, LMO4, LOC124906010, LPCAT2, LPIN1, LPIN2, LRBA, LRIF1, LRP1, LRRC25, LRRC26, LRRC28, LRRC36, LRRC38, LRRC75A, LRRFIP2, LRRK2, LSM14A, LSM2, LSM6, LSP1, LST1, LTA4H, LTB, LTBP3, LTK, LUC7L, LUC7L3, LXN, LY6E, LY86, LY9, LYL1, LYN, LYRM4, LYSMD2, LYST, LYZ, LZTFL1, M6PR, MACF1, MACO1, MAF, MAFG, MAGED1, MAGED2, MAGEH1, MAGT1, MAML2, MAML3, MAN1A1, MAN1A2, MANF, MAP1A, MAP2K6, MAP3K2, MAP3K20, MAP4K4, MAP7, MAP7D3, MAPK1IP1L, MAPKAPK2, MARCHF1, MARCHF2, MARCHF6, MARCHF7, MARCHF9, MARCKS, MARCKSL1, MAST4, MATK, MAZ, MBD4, MBOAT7, MCC, MCL1, MCOLN2, MCRIP1, MCUR1, MDFIC, MDK, MDM2, MDM4, MDN1, MED12L, MED13L, MED17, MED21, MED28, MEF2C, MEF2D, MEGF9, MEIS1, MEMO1, MEST, METRNL, MEX3B, MFSD12, MGAT4A, MGLL, MGMT, MGST1, MIA3, MIDEAS, MIER1, MIF, MIF4GD, MIIP, MILR1, MINPP1, MKLN1, MKNK2, MLC1, MLEC, MLH3, MLLT3, MME, MMP28, MMRN1, MN1, MNAT1, MNDA, MOB1A, MOB1B, MPEG1, MPHOSPH8, MPP1, MPRIP, MR1, MRPL16, MRPL18, MRPL36, MRPL42, MRPS31, MRPS6, MS4A2, MS4A3, MS4A6A, MS4A7, MSI2, MSL2, MSL3, MSN, MSRB3, MT2A, MTERF2, MTHFD2, MTMR1, MTMR11, MTPN, MTR, MTRFR, MTURN, MVP, MX1, MXD4, MYB, MYBL2, MYC, MYCN, MYCT1, MYDGF, MYH10, MYL12A, MYL6, MYL6B, MYLK, MYO1E, MYO1F, MYO9A, MZB1, MZT2A, N4BP2, N4BP2L1, N4BP2L2, NAA38, NAA60, NAA80, NAAA, NACA, NADK, NAIP, NAP1L1, NAP1L4, NARF, NASP, NAV1, NBEA, NCALD, NCF2, NCF4, NCLN, NCOA4, NCOA7, NDRG1, NDRG2, NDUFA9, NDUFC2, NEDD1, NEGR1, NEK8, NENF, NET1, NF1, NFAT5, NFATC2, NFATC2IP, NFE2, NFIA, NFIL3, NFIX, NFKBIA, NFX1, NGLY1, NHERF1, NHP2, NHSL2, NIBAN1, NIBAN3, NIN, NINJ1, NIPA2, NKAIN2, NKG7, NKTR, NLK, NLRP7, NME4, NMT1, NOB1, NOL4L, NONO, NOP53, NOP56, NOPCHAP1, NOTCH2, NOTCH4, NPC1, NPC2, NPDC1, NPM1, NPR3, NPTX2, NR1D2, NR3C1, NRDC, NRGN, NRIP1, NRP1, NSA2, NSD3, NSMAF, NSMCE1, NSRP1, NT5C3A, NT5M, NTAN1, NUBPL, NUCB1, NUCB2, NUCKS1, NUDCD3, NUDT1, NUDT17, NUDT21, NUDT22, NUDT3, NUDT8, NUFIP2, NUMA1, NUP160, NUP214, NUP62, NUS1, NXT1, NYNRIN, OAS1, OAZ1, OCIAD2, ODC1, ODF2L, OFD1, OGA, OGFRL1, OGT, OLA1, OPN3, ORAI2, ORMDL1, OSBPL3, OSBPL9, OSCAR, OST4, OSTC, OTULINL, OXA1L, P2RX1, P2RY13, P2RY14, P3H2, P4HB, PABPC4, PACSIN1, PADI4, PAFAH1B3, PAFAH2, PAG1, PAICS, PAIP1, PAK1, PALLD, PARK7, PARP1, PARP10, PARP14, PARVB, PAWR, PAXX, PBX1, PBX3, PBXIP1, PCDH9, PCM1, PCMTD1, PCNP, PCNX4, PDCD4, PDCD7, PDE6G, PDE7A, PDIA3, PDIA4, PDIA6, PDS5B, PDZD8, PEA15, PECAM1, PFKFB2, PFN1, PGAP1, PGM2L1, PHACTR1, PHACTR4, PHB1, PHB2, PHC3, PHEX, PHF1, PHF14, PHF3, PHF8, PHIP, PHKB, PHYHD1, PI4KA, PICALM, PID1, PIGM, PIK3AP1, PIK3CB, PIK3CD, PIK3CG, PILRA, PIM2, PIM3, PIN4, PITPNB, PKD2, PKIB, PKIG, PKM, PLAAT3, PLAAT4, PLAC8, PLAGL1, PLAUR, PLBD1, PLCB1, PLCB2, PLCD1, PLD4, PLEK, PLEKHA3, PLEKHA5, PLEKHM3, PLEKHO1, PLIN3, PLP2, PLSCR1, PLXDC2, PLXNA4, PM20D2, PMAIP1, PMEPA1, PNISR, PNN, PNOC, PNPLA2, PNRC1, POGZ, POLB, POLR1F, POLR1H, POLR2A, POLR2J3, POR, POU2F2, PPA1, PPARA, PPCDC, PPDPF, PPIA, PPIB, PPM1B, PPM1G, PPM1J, PPM1K, PPM1M, PPP1R10, PPP1R12A, PPP1R14A, PPP1R14B, PPP1R15A, PPP1R18, PPP1R2, PPP2R5A, PPP2R5C, PPP4R2, PPP4R3B, PPT1, PRAM1, PRCP, PRDX1, PRDX2, PRDX5, PRDX6, PRELID1, PRKACB, PRKCB, PRKCQ, PRKG2, PRKRA, PRMT2, PRMT2IP, PRMT7, PROC, PROM1, PRPF8, PRR5, PRSS2, PRSS57, PRXL2A, PSAP, PSENEN, PSIP1, PSMA4, PSMB10, PSMB8, PSMB9, PSME1, PSME2, PSTPIP1, PTAFR, PTBP3, PTCRA, PTGDS, PTGER4, PTK2, PTMA, PTMS, PTPN12, PTPRC, PTPRE, PTPRS, PUM1, PYCARD, QDPR, QPRT, RAB11A, RAB11FIP1, RAB13, RAB29, RAB31, RAB32, RAB37, RAB3IP, RAB7A, RAB7B, RABAC1, RABGAP1L, RAC1, RAC2, RACK1, RAD21, RALBP1, RALGPS2, RANBP2, RAP1A, RAP1GDS1, RASAL3, RASD1, RASGRP2, RASSF2, RASSF4, RB1CC1, RBBP4, RBBP6, RBM17, RBM25, RBM26, RBM28, RBM3, RBM39, RBM4, RBM4B, RBM5, RBM6, RBMX, RBPJ, RBPMS, RBX1, RCSD1, RDH11, REC8, REPIN1, RERE, RETN, RETREG1, RFC1, RFLNB, RGCC, RGS10, RGS2, RHBDF2, RHEX, RHOB, RHOC, RHOF, RHOG, RHOH, RHOU, RIF1, RIMKLB, RIN3, RIOX2, RIPOR1, RITA1, RNASE2, RNASE6, RNASEH2B, RNASET2, RNF11, RNF141, RNF144A, RNF149, RNF213, RNF217, RNF220, RNF24, RNF5, RNH1, RO60, ROCK1, ROMO1, RPAIN, RPAP2, RPL10, RPL10A, RPL11, RPL12, RPL13, RPL14, RPL15, RPL18, RPL18A, RPL19, RPL22, RPL22L1, RPL24, RPL26, RPL29, RPL3, RPL30, RPL31, RPL32, RPL34, RPL35A, RPL36, RPL36A, RPL37, RPL37A, RPL38, RPL39, RPL5, RPL6, RPL7, RPL7A, RPL7L1, RPL8, RPL9, RPLP0, RPLP1, RPN1, RPN2, RPP25, RPS10, RPS12, RPS14, RPS15, RPS15A, RPS18, RPS19, RPS2, RPS21, RPS23, RPS24, RPS25, RPS27A, RPS28, RPS3, RPS3A, RPS4X, RPS4Y1, RPS5, RPS6, RPS6KA2, RPS6KA4, RPS6KA5, RPS7, RPS8, RPS9, RPSA, RRBP1, RSBN1L, RSF1, RSL1D1, RSL24D1, RSRP1, RTN1, RTN3, RUBCN, RUBCNL, RUFY3, RUNX1, RUNX2, RUNX3, RXFP1, RYBP, RYK, S100A10, S100A11, S100A12, S100A4, S100A6, S100A8, S100A9, S100B, SAFB, SAFB2, SAMHD1, SAP18, SAP30BP, SAT1, SATB1, SBNO1, SCAF11, SCAI, SCAMP4, SCAMP5, SCARB1, SCARB2, SCCPDH, SCHIP1, SCIMP, SCN3A, SCN9A, SCT, SCYL3, SDCCAG8, SDF2L1, SDHAF3, SDK2, SEC11A, SEC11C, SEC13, SEC23A, SEC31A, SEC61A1, SEC61B, SEC61G, SEC62, SEC63, SEL1L3, SELENOF, SELENOH, SELENOS, SELENOW, SELL, SELPLG, SEM1, SEMA3C, SENP7, SEPTIN1, SEPTIN11, SEPTIN6, SEPTIN7, SEPTIN9, SERINC1, SERPINA1, SERPINB1, SERPINB6, SERPINB9, SERPINE2, SERPINF1, SERTAD2, SET, SETBP1, SF1, SFSWAP, SFT2D1, SFT2D2, SH2D3C, SH3BGRL3, SH3BP2, SHD, SHPRH, SHTN1, SIDT1, SIGLEC6, SINHCAF, SIRPA, SIRPB1, SIT1, SIVA1, SKAP2, SLA2, SLAMF7, SLAMF8, SLC12A2, SLC12A9, SLC15A4, SLC1A5, SLC20A1, SLC24A4, SLC25A29, SLC25A36, SLC25A5, SLC25A6, SLC27A2, SLC29A3, SLC2A1, SLC2A4RG, SLC2A5, SLC31A2, SLC35F3, SLC35H1, SLC38A1, SLC38A2, SLC39A3, SLC39A6, SLC39A8, SLC3A2, SLC40A1, SLC44A2, SLC45A3, SLC46A3, SLC5A3, SLC60A2, SLC7A11, SLC7A5, SLC8A1, SLC9A9, SMAD1, SMAD4, SMAP2, SMARCA5, SMARCAD1, SMARCB1, SMARCC1, SMARCC2, SMARCD1, SMARCE1, SMC3, SMC4, SMC6, SMCO4, SMIM14, SMIM24, SMIM3, SMIM5, SMPD3, SMS, SNCA, SND1, SNRNP200, SNRNP25, SNRPD2, SNRPN, SNX18, SNX3, SNX5, SNX9, SOCS2, SOD1, SORL1, SOS1, SOX12, SOX4, SP110, SP3, SPAG7, SPATS2, SPATS2L, SPCS1, SPCS2, SPCS3, SPECC1, SPI1, SPIB, SPINK2, SPN, SPNS3, SPON1, SQLE, SRGN, SRI, SRP14, SRP19, SRPRA, SRRM2, SRSF11, SRSF5, SRSF6, SSBP2, SSBP4, SSR3, SSR4, ST13, ST14, ST3GAL1, ST3GAL2, ST3GAL4, ST6GALNAC4, ST8SIA6, STAG2, STAM, STAMBPL1, STARD10, STARD9, STAT1, STAT5A, STING1, STK17A, STK17B, STMN1, STMN3, STMP1, STN1, STRBP, STT3A, STT3B, STX18, STX7, SUB1, SUDS3, SULF2, SULT1C4, SUMO2, SUN2, SUPT5H, SUSD1, SVIP, SWAP70, SYF2, SYK, SYNE1, SYNGR2, SYNRG, SYPL1, SYS1, TAB2, TACC1, TACSTD2, TAF1D, TAF7, TAF9, TAGLN2, TAL1, TALDO1, TAMALIN, TAP1, TAP2, TAPBP, TARBP1, TATDN3, TAX1BP3, TBC1D10C, TBC1D14, TBC1D4, TBCC, TBCK, TBL1X, TBL1XR1, TCEA2, TCEAL4, TCEAL9, TCF3, TCF4, TCF7L2, TCL1A, TCP1, TCP11L2, TENT5A, TEP1, TERF1, TERF2IP, TESPA1, TEX2, TFDP2, TFPI, TFPT, TFR2, TFRC, TGFBI, TGFBR2, THBD, THEM4, THEMIS2, THRA, TIFAB, TIMP1, TIMP2, TIPE2, TKT, TLE5, TLR10, TLR2, TLR7, TM7SF2, TM7SF3, TM9SF2, TM9SF3, TMBIM6, TMCO1, TMED10, TMED2, TMED9, TMEM106B, TMEM109, TMEM134, TMEM141, TMEM14A, TMEM154, TMEM179B, TMEM238, TMEM258, TMEM268, TMEM38B, TMEM50A, TMEM53, TMEM59, TMEM63A, TMEM8B, TMEM91, TMF1, TMIGD2, TMSB10, TMSB4X, TMX3, TNFAIP2, TNFRSF17, TNFRSF18, TNFRSF1B, TNFRSF21, TNFRSF4, TNFSF10, TNFSF13B, TNFSF4, TNIK, TNNI2, TNPO1, TNRC6B, TNRC6C, TOB1, TOP2B, TOR1AIP1, TOX, TOX4, TP53I11, TP53I13, TP53INP1, TPGS1, TPGS2, TPI1, TPM1, TPM2, TPM3, TPMT, TPR, TPSAB1, TPSB2, TPST2, TRABD, TRAF3IP3, TRAF4, TRAF5, TRAM1, TRANK1, TRAPPC4, TRDMT1, TRERF1, TRIB2, TRIM22, TRIM24, TRIM28, TRIM44, TRIM56, TRIM58, TRMT112, TRPM2, TRPS1, TSC22D1, TSC22D3, TSPAN13, TSPAN2, TSPAN3, TSPAN33, TSPO, TSPYL2, TSPYL4, TSR2, TSTD1, TTC14, TTC3, TUBA1A, TUBB, TUBB6, TUG1, TULP4, TUSC2, TUT4, TXN, TXNIP, TYMP, TYMS, TYROBP, U2SURP, UBA3, UBA7, UBAP2L, UBB, UBC, UBE2D2, UBE2E1, UBE2E3, UBE2J1, UBE3A, UBLCP1, UBTF, UBXN4, UCP2, UFC1, UGCG, ULK1, UNC119, UNC93B1, UPF2, UPF3A, UPK3A, UQCRH, UROD, USF2, USP11, USP24, USP3, USP33, USP47, USP9Y, UXT, VAC14, VAMP2, VAMP8, VAPA, VASH1, VASP, VAT1, VAV3, VCAN, VDAC1, VEGFB, VEZF1, VEZT, VIM, VIPR2, VOPP1, VPREB1, VPS13C, VPS35, VPS36, VPS37A, VSIR, WAS, WASF2, WBP11, WBP1L, WDFY2, WDFY4, WDPCP, WDR82, XAF1, XBP1, XCR1, YBX1, YBX3, YIF1A, YPEL1, YPEL3, YPEL5, YTHDC1, YWHAB, YWHAQ, YWHAZ, YY1, ZBED3, ZBTB16, ZBTB20, ZBTB33, ZBTB8A, ZC3H13, ZC3H6, ZC3H8, ZCCHC17, ZDHHC17, ZDHHC21, ZDHHC24, ZDHHC4, ZEB1, ZEB2, ZFAND1, ZFAND5, ZFAT, ZFP36, ZFP36L1, ZFP36L2, ZFP90, ZFYVE27, ZKSCAN1, ZMAT1, ZMIZ1, ZMYM2, ZMYND8, ZNF138, ZNF207, ZNF22, ZNF24, ZNF280D, ZNF292, ZNF326, ZNF333, ZNF33B, ZNF346, ZNF366, ZNF37A, ZNF385A, ZNF385D, ZNF395, ZNF428, ZNF43, ZNF445, ZNF493, ZNF521, ZNF609, ZNF638, ZNF639, ZNF644, ZNF677, ZNF678, ZNF706, ZNF708, ZNF738, ZNF793, ZNF827, ZNF91, ZNRF1, ZNRF2, ZRANB2, ZSCAN18, ZSCAN30, ZYG11B, ZYX
